Source: Rummagene, which extracts columns of genes from supplementary tables. Genes are given as human symbols even where the study used another organism, and not in the table's order.

Genes (2069): AADAT, AAR2, ABCC2, ABCC9, ABCE1, ABCF2, ABHD16A, ABL1, ABLIM1, ABLIM3, ABRACL, ABT1, ACKR3, ACOT1, ACOT2, ACP6, ACSS1, ACTA2, ACTG1, ACTN1, ACTR3, ACTR3C, ACTRT3, ACY1, ADA, ADAM12, ADAM19, ADAMTS1, ADAMTS5, ADAMTS6, ADAMTSL1, ADAR, ADCY7, ADGRG1, ADM2, ADNP, ADRA1D, ADSS2, AEN, AFAP1, AFF3, AFG1L, AGER, AGO4, AGPAT1, AGPAT3, AGTRAP, AIFM1, AIFM2, AIMP1, AK1, AK5, AKR1A1, AKT2, AKT3, ALDH18A1, ALDH1B1, ALG10, ALG10B, ALG3, ALG5, ALG8, ALKBH3, ALKBH4, ALKBH6, ALKBH8, ALPK2, ALYREF, AMER1, AMIGO2, AMMECR1L, AMPD2, AMPD3, ANAPC15, ANGPT1, ANK1, ANK2, ANK3, ANKRD13D, ANKRD28, ANKRD34A, ANKRD40, ANP32A, ANP32B, ANP32E, ANXA11, ANXA3, ANXA6, AOX1, AP1M2, AP1S1, AP4S1, AP5B1, APCDD1L, APEX1, APH1A, APH1B, APIP, APOBEC3B, APOBEC3C, APOBEC3D, APOBEC3F, APOBEC3G, APOL1, APOL3, APOL6, ARAP1, ARHGAP11A, ARHGAP19, ARHGAP21, ARHGAP22, ARHGAP23, ARHGAP31, ARHGAP6, ARHGEF2, ARHGEF25, ARHGEF39, ARHGEF40, ARID1B, ARID2, ARID5B, ARL4A, ARL8A, ARMC6, ARMCX1, ARMCX6, ARPIN, ARSB, ARSI, ARSJ, ASS1, ASXL1, ATE1, ATF1, ATG4C, ATN1, ATOH8, ATOSB, ATP2B4, ATP5PB, ATP6V0D2, ATP8B1, ATP8B3, ATP9A, ATXN7L3, AURKA, AVEN, B3GALT6, B3GNT5, B3GNT9, B4GALT2, B4GALT5, B4GAT1, B9D1, BABAM1, BABAM2, BAD, BAIAP2L1, BAIAP2L2, BANF1, BATF2, BAZ2B, BBOF1, BCAR3, BCAT1, BCL2L1, BCL3, BCL9, BCL9L, BDH2, BDNF, BEND3, BEND7, BEST3, BEX3, BHLHE40, BICRAL, BIRC5, BIVM, BMP5, BMPER, BMPR1B, BNC2, BNIP1, BOC, BOD1, BOK, BORA, BPNT1, BRIX1, BRSK1, BTBD19, BTBD3, BTF3L4, BTG2, BTN2A1, BTN3A1, BTN3A2, BTN3A3, BUB1B, BUD13, C10orf88, C11orf68, C17orf100, C19orf12, C19orf44, C1QTNF6, C1R, C1RL, C1S, C1orf159, C2CD5, C3orf18, C3orf38, C6orf132, C6orf141, C8orf48, CAB39L, CACNB1, CACNB3, CALD1, CALHM2, CALHM5, CAMK1, CAMKK1, CAMTA2, CAP2, CAPN1, CAPN15, CAPN2, CAPS2, CAPSL, CARD10, CARD16, CARD6, CARF, CARM1, CASP1, CASP10, CASP4, CASP8, CATSPER1, CAV1, CAV2, CAVIN3, CBL, CBLN3, CBR3, CBS, CC2D2A, CCBE1, CCDC102A, CCDC106, CCDC107, CCDC149, CCDC163, CCDC167, CCDC190, CCDC191, CCDC28B, CCDC40, CCDC43, CCDC51, CCDC59, CCDC7, CCDC71L, CCDC80, CCDC81, CCDC9B, CCL26, CCN5, CCNA1, CCNA2, CCNB1, CCNB2, CCNJ, CD101, CD177, CDA, CDC16, CDC23, CDC42SE1, CDCA3, CDCA8, CDH10, CDH20, CDH3, CDK15, CDK20, CDK2AP1, CDK4, CDK5, CDK5RAP2, CDK6, CDKAL1, CENPL, CEP120, CEP20, CEP41, CEP57, CERCAM, CERS2, CERS4, CERS5, CFAP251, CFAP97, CFL2, CFLAR, CGB8, CHCHD4, CHCHD6, CHD3, CHMP6, CHN1, CHST3, CIAO2A, CIAO3, CIAPIN1, CIART, CIITA, CILK1, CIMAP1B, CIPC, CITED2, CIZ1, CKAP4, CLCA2, CLCF1, CLCN4, CLDN11, CLEC2B, CLIC1, CLIC6, CLIP1, CLMP, CLN3, CLPP, CLSTN3, CMKLR2, CMPK2, CMTM3, CNIH3, CNN2, CNOT9, CNRIP1, CNTLN, CNTNAP1, COA3, COA6, COA7, COA8, COBLL1, COG7, COIL, COL16A1, COL27A1, COL6A3, COL8A1, COMMD1, COMMD4, COMMD7, COMMD9, COMT, COMTD1, COP1, COPG1, COPS6, COPZ2, COQ3, CORO2B, COX10, CPA3, CPED1, CPS1, CPSF2, CPZ, CRACR2A, CRADD, CREB3L1, CREBBP, CRIM1, CRPPA, CRYBG1, CRYZL2P-SEC16B, CSF1, CSK, CSPG4, CSTPP1, CTDNEP1, CTNNA3, CTPS2, CTSZ, CUEDC2, CUL4A, CUL5, CUL7, CUTA, CUTC, CWC22, CWC27, CWF19L1, CXCL12, CYB561, CYB5D1, CYC1, DAB2, DAB2IP, DAGLA, DAXX, DAZAP1, DBNDD2, DCAF15, DCBLD1, DCHS1, DCLK2, DCLRE1A, DCP1B, DCTD, DDA1, DDAH2, DDR1, DDR2, DDX20, DDX39A, DDX6, DDX60, DDX60L, DECR1, DEDD, DEF6, DENND11, DENND1A, DENND1B, DENND2B, DENND4B, DEPDC1, DEPP1, DET1, DFFB, DGKB, DGKG, DGLUCY, DHRS3, DHX58, DIO2, DIPK1B, DIS3L, DISC1, DKK1, DLG3, DLG4, DMAP1, DMTN, DNAAF10, DNAAF5, DNAH8, DNAJB11, DNAJC14, DNAJC17, DNAJC22, DNAJC7, DNALI1, DNLZ, DNMT3A, DNPH1, DOCK10, DOCK2, DOHH, DPAGT1, DPH1, DPH5, DPP7, DRAM1, DRAM2, DRC3, DTNBP1, DTX2, DTX3, DTX3L, DTYMK, DUS2, DUS4L, DUSP16, DXO, DYNC2H1, DYRK4, E2F3, ECHDC2, ECM1, ECPAS, ECSIT, ECT2, EDC3, EDN1, EEF1AKMT2, EEF1AKMT3, EFCAB7, EFEMP2, EGF, EGFLAM, EHMT2, EI24, EIF2A, EIF2AK2, EIF2D, EIF3F, EIF4E2, EIF6, ELAPOR1, ELFN2, ELK3, ELL2, ELMOD3, ELOVL6, ELP5, EML2, EMP1, EMP3, ENG, ENO3, ENPP2, ENTREP3, EPB41L1, EPC1, EPC2, EPHA4, EPHB4, EPSTI1, ERAL1, ERAP2, ERBIN, ERCC5, ERCC8, ERF, ERG28, ERGIC1, ESD, ESPL1, ETS1, ETV6, ETV7, EVA1A, EVI2A, EVI2B, EXD2, EXOSC10, EXOSC8, F2RL1, FAAP20, FAAP24, FADD, FAH, FAM110A, FAM13A, FAM171A1, FAM174A, FAM204A, FAM50B, FAP, FAR2, FARS2, FAS, FASTKD1, FASTKD2, FAT4, FAXC, FBLIM1, FBXL19, FBXO36, FBXO39, FBXO4, FBXO41, FBXO6, FBXW4, FCGRT, FDPS, FERRY3, FGD1, FGF1, FGF13, FGF2, FHIP2A, FHL2, FHL3, FIBIN, FIGN, FILIP1L, FKBP10, FKBP14, FKBPL, FLOT1, FLRT2, FLT3LG, FLVCR1, FMN1, FMNL1, FMO4, FNDC3B, FNTB, FOSL2, FOXJ2, FOXL1, FOXL2, FOXL2NB, FOXM1, FOXO3B, FRA10AC1, FRK, FRMD4A, FRMD6, FRMPD4, FRY, FSAF1, FSD1, FST, FUCA2, FUNDC1, FXYD5, FZD2, GABPB2, GAL3ST4, GALC, GALNT3, GALNT5, GANC, GAR1, GASK1B, GATB, GBGT1, GBP1, GBP2, GBP3, GBP4, GDF15, GDF5, GEMIN8, GFER, GFRA1, GIN1, GIPC3, GJA1, GLDN, GLI1, GLI2, GLIPR1, GLIS1, GLT8D1, GLT8D2, GLTP, GMEB1, GMPR2, GNB3, GNPAT, GOLGA2, GOLGA5, GOLGA6L4, GOPC, GOSR1, GOT2, GPATCH3, GPN1, GPNMB, GPR162, GPR39, GPR68, GPR85, GPR87, GPSM3, GPX8, GRAMD1A, GRAMD2B, GREM1, GREM2, GRIA4, GRIN2D, GRPEL2, GSAP, GSG1, GSTM1, GSTM4, GSTO1, GTF2I, GTF2IRD1, GTF3C3, GTF3C6, GULP1, GYG2, GYPC, GYPE, HACD4, HACL2, HAS2, HAX1, HCAR1, HDAC2, HDAC7, HDAC8, HDAC9, HDGF, HDIP1, HERC4, HERC6, HEXIM2, HFE, HHAT, HINT3, HIVEP1, HIVEP2, HKDC1, HLX, HMBOX1, HMGA2, HMGCR, HNMT, HNRNPR, HOMER3, HOXA7, HOXB2, HOXB3, HOXB5, HOXB6, HOXB7, HOXD10, HOXD11, HPS4, HRCT1, HRH1, HS3ST3A1, HSBP1L1, HSCB, HSD17B11, HSD3B7, HSF2BP, HSPA5, HSPB1, HSPBAP1, HSPBP1, HTR1D, HUNK, HYI, IARS1, IBTK, ICA1L, ICAM1, ICAM3, IDH3B, IFI16, IFI27L2, IFI35, IFI44, IFI44L, IFIH1, IFIT1, IFIT2, IFIT3, IFITM1, IFITM2, IFRD2, IFT70A, IFT70B, IFT74, IFT81, IGDCC4, IGF2BP3, IGFBP3, IKBIP, IKBKE, IKZF4, IL15, IL15RA, IL17RC, IL17RE, IL27RA, IL7, IL7R, INHBA, INHBB, INO80, INO80D, INO80E, INPP4B, INPP5D, INPP5J, INPPL1, INSYN2B, INTS14, INTS3, INTU, INVS, IPO8, IQCE, IQCK, IQGAP3, IRAK1, IRAK3, IRF2, IRF9, IRS1, ISG15, ISG20, ISOC2, ISY1, ITGA11, ITGA4, ITGA5, ITGBL1, ITIH3, ITPA, ITPKB, ITPRIP, ITPRIPL2, JADE2, JAM2, JCHAIN, JHY, JPH2, JRK, KANK1, KANK4, KANSL1, KARS1, KAT2A, KAT5, KAZALD1, KAZN, KBTBD4, KBTBD7, KCNE4, KCNH1, KCNIP3, KCNJ3, KCNK2, KCNK6, KCNMA1, KCNQ5, KCNT2, KCTD10, KCTD14, KCTD18, KDELR1, KDELR3, KDM4D, KDM5C, KDM6B, KHDC1, KIAA0753, KIF13A, KIF17, KIF18B, KIF20A, KIF24, KIF26B, KIFC3, KIRREL1, KLHDC7B, KLHDC8B, KLHL18, KLHL4, KLHL9, KLRD1, KMO, KMT2D, KMT2E, KMT5B, KNSTRN, KPNA3, KRABD3, KRIT1, KRR1, KRT17, KRT34, KRT7, KRT80, KRT81, KRT86, KRTAP1-5, KRTAP2-3, KRTCAP2, L3MBTL2, LACC1, LAMB3, LAMTOR1, LAMTOR4, LARP1, LARS1, LARS2, LCLAT1, LCTL, LDLR, LDOC1, LETM2, LGR5, LHX9, LIAT1, LIF, LIG4, LIMA1, LIMK1, LIMS2, LIN9, LMAN1, LMAN2L, LNP1, LOC102724560, LOC122526780, LOC728743, LONP1, LOX, LOXL3, LPAR1, LPAR2, LPGAT1, LPP, LRFN4, LRIG3, LRP10, LRP12, LRRC17, LRRC2, LRRC27, LRRC41, LRRC42, LRRC49, LRRC4C, LRRC59, LRRC61, LRRC8D, LRRK1, LRRTM3, LRTOMT, LSM3, LSM5, LSM7, LTAP1, LTBP2, LTBP4, LTBR, LURAP1L, LY6G5C, LY6K, LYPD6B, LYSMD1, LYSMD2, LZIC, LZTFL1, LZTR1, LZTS2, MACROH2A2, MAD2L1BP, MAGED1, MAGED2, MAGED4B, MAGI2, MAGOHB, MAIP1, MALL, MAML2, MAMSTR, MANEA, MAP3K10, MAP3K20, MAP3K7CL, MAPK13, MAPK3, MAPK7, MARCKS, MARK1, MARS1, MB21D2, MBD5, MBIP, MCPH1, MCTS1, MCTS2, MDFIC, MDM2, MED12, MED12L, MED18, MED24, MED6, MED8, MEDAG, MEGF10, MEIS3, METAP1D, METTL13, METTL18, METTL21A, METTL5, MEX3A, MEX3C, MFAP2, MGARP, MGAT4C, MGST1, MGST2, MIA2, MID2, MIIP, MINDY1, MIOS, MISO1, MIX23, MKS1, MKX, MLKL, MLLT10, MLLT11, MLLT6, MLPH, MLX, MMACHC, MMADHC, MMP14, MMP16, MMP19, MMP3, MMS19, MN1, MOCOS, MOK, MON1A, MORN2, MORN4, MPP4, MPP7, MR1, MRGBP, MRGPRF, MRPL11, MRPL15, MRPL19, MRPL23, MRPL24, MRPL28, MRPL3, MRPL39, MRPL4, MRPL43, MRPL44, MRPL9, MRPS15, MRPS24, MRPS35, MRPS7, MSANTD3, MSL1, MSMO1, MSN, MSRB3, MTA1, MTA2, MTA3, MTBP, MTHFD1, MTMR11, MTMR2, MTMR4, MTMR6, MTREX, MTX1, MTX3, MUC1, MUS81, MVB12A, MVB12B, MVP, MX1, MX2, MXRA5, MXRA8, MYADM, MYD88, MYG1, MYL6B, MYL9, MYLK, MYLK2, MYO19, MYO7B, MYOF, MYPN, MZT2A, MZT2B, NAA60, NABP2, NACA, NACC2, NAGPA, NAT14, NAT9, NAV1, NAV3, NCOA6, NCOR1, NCOR2, NCSTN, NDST1, NDUFA9, NDUFAF5, NDUFAF6, NDUFAF8, NDUFB4, NDUFB8, NDUFC1, NDUFS2, NEDD1, NEIL3, NEK10, NEK11, NEK3, NEK7, NEMF, NEURL4, NEXN, NFATC4, NFIC, NFKB1, NFKBIL1, NFXL1, NHERF2, NHLRC3, NIF3L1, NIPAL2, NKX2-5, NLE1, NLRC5, NLRP1, NLRP10, NLRX1, NME1, NME4, NME6, NMI, NMU, NNMT, NOB1, NOL10, NOL4L, NOPCHAP1, NPHP1, NPM3, NPR2, NPR3, NR1H3, NR2C2AP, NR2F1, NR2F6, NR3C1, NRAS, NREP, NRG1, NRP1, NRP2, NRROS, NRXN3, NSD1, NSDHL, NSMAF, NSMCE1, NTPCR, NUAK1, NUAK2, NUCB2, NUDT3, NUP205, NUPR1, NXPE3, NXPH2, NYAP2, OAS1, OAS2, OAS3, OASL, OBSCN, OBSL1, OCIAD2, ODAD2, OFD1, OLFM3, OLFML2B, OLR1, OR2W3, OSCP1, OSR1, OSTC, OTUB2, OTUD4, OVCA2, OXTR, P3H3, PABIR2, PABPC4L, PABPN1, PACSIN3, PADI1, PAIP1, PALLD, PAMR1, PAPPA, PAQR7, PARD3B, PARL, PARP10, PARP12, PARP14, PARP2, PARP3, PARP9, PATJ, PBX2, PCBD1, PCBD2, PCBP4, PCDHB10, PCDHB13, PCDHB14, PCDHB2, PCDHGA4, PCDHGA7, PCDHGC3, PCGF2, PCNP, PDCD1LG2, PDE1A, PDE1C, PDE6G, PDGFB, PDGFC, PDGFRB, PDHX, PDK2, PDLIM1, PDLIM2, PDS5A, PDZD2, PEAR1, PEF1, PEMT, PER2, PEX11A, PEX14, PFAS, PFDN4, PFN2, PGAP2, PGGHG, PGGT1B, PHB2, PHC1, PHF11, PHF14, PHF19, PHF2, PHF21A, PHF23, PHF5A, PHF8, PHKB, PHLDA3, PHLDB2, PIERCE1, PIF1, PIGB, PIGC, PIGK, PIGO, PIGP, PIP4K2B, PIP5K1A, PITPNM2, PKDCC, PKIG, PKN1, PKN3, PKP3, PLAAT4, PLAC8, PLAU, PLAUR, PLCB4, PLCD4, PLCL2, PLEKHA2, PLEKHA4, PLEKHA6, PLEKHG4, PLEKHG5, PLEKHO1, PLIN2, PLIN3, PLK1, PLP2, PLPPR3, PLPPR4, PLPPR5, PLSCR1, PLSCR3, PLXNB1, PLXNB3, PLXNC1, PML, PMM2, PMP22, PNPT1, PODNL1, POGK, POLI, POLL, POLR1G, POLR1H, POLR3D, POMGNT1, PON2, PORCN, POSTN, POU6F1, PPIL1, PPIL3, PPME1, PPP1R13L, PPP1R14B, PPP1R3B, PPP1R3G, PPP1R8, PPP4R1, PPRC1, PPT1, PPT2, PRC1, PRDM1, PRDM10, PRELID1, PRELID3B, PREX2, PRICKLE1, PRICKLE2, PRLR, PRMT5, PRMT6, PROCR, PRORP, PRPF40B, PRR11, PRR12, PRR13, PRR16, PRR29, PRR5L, PRRT1, PRSS23, PRTFDC1, PRUNE2, PRX, PRXL2C, PSG1, PSG11, PSG2, PSG4, PSG5, PSG6, PSG7, PSG8, PSG9, PSMB10, PSMB2, PSMB5, PSMB6, PSMB7, PSMB8, PSMC3, PSORS1C1, PSRC1, PSTPIP2, PTBP2, PTCH1, PTGFR, PTGR3, PTPA, PTPN22, PTPN9, PTPRB, PTPRC, PTPRE, PTPRQ, PVR, PWWP2B, PXDC1, PYCR1, PYM1, PYROXD1, QNG1, QPRT, QRSL1, QTRT1, QTRT2, RAB11FIP2, RAB13, RAB29, RAB36, RAB3IL1, RAB42, RAB6A, RAB7B, RABEPK, RABGGTA, RAC2, RACGAP1, RAD51B, RAD51D, RAD9B, RAI1, RANGRF, RAPGEF3, RARA, RARG, RASA1, RASL10B, RBBP9, RBM26, RBM3, RBM41, RBM42, RBM43, RBM7, RBMS3, RCAN1, RCC1L, RCHY1, RCN1, RDH11, REC8, REPIN1, RFFL, RFNG, RGP1, RGPD5, RGS14, RGS19, RGS3, RGS4, RGS9, RHBDD3, RHBDL2, RHOBTB1, RHOQ, RHOT1, RIC8A, RIGI, RILPL1, RIN1, RIN2, RIN3, RIOX2, RIPOR1, RIT1, RNASEH2B, RNF169, RNF207, RNF213, RNF214, RNF215, RNF5, RNF6, RNF7, RNLS, ROBO3, ROBO4, ROM1, RP9, RPAP2, RPL29, RPL30, RPL7L1, RPS27L, RPS6KA4, RREB1, RRP15, RSAD2, RSF1, RTL3, RTL6, RTN4IP1, RTP4, RUNX2, RUSC2, RWDD3, RWDD4, S100A11, S100A16, S100A2, S100A3, S100PBP, SACK1H, SALL4, SAMD10, SAMD12, SAMD9, SAMD9L, SARDH, SASH1, SASS6, SBK2, SBNO2, SBSPON, SCAF11, SCAF8, SCARA3, SCG2, SCG5, SCHIP1, SCN2A, SCN3A, SCN8A, SCNM1, SCP2, SCRN1, SCRN2, SCRN3, SEC13, SEC22C, SEC24A, SEC24D, SECTM1, SELENOH, SEMA3A, SEMA3B, SEMA3C, SEMA3D, SEMA3E, SEMA4C, SEMA6B, SENP1, SENP3, SENP6, SERF1B, SERP2, SERPINB7, SERPINB8, SERPINE1, SERPINH1, SERTAD3, SERTAD4, SETD1B, SETD7, SFXN4, SGCE, SGO1, SH3BP5L, SH3PXD2A, SH3RF2, SH3TC1, SH3TC2, SH3YL1, SHANK3, SHC1, SHFL, SHISA5, SHLD2, SHLD3, SHOX2, SHROOM2, SIGIRR, SIMC1, SIN3B, SINHCAF, SKIL, SLC10A7, SLC11A2, SLC12A7, SLC12A8, SLC12A9, SLC15A3, SLC16A13, SLC16A14, SLC17A9, SLC19A1, SLC22A5, SLC25A24, SLC25A26, SLC25A43, SLC26A11, SLC27A5, SLC35B1, SLC35B4, SLC35C1, SLC35D1, SLC38A1, SLC38A11, SLC38A5, SLC38A6, SLC38A7, SLC39A11, SLC39A6, SLC39A7, SLC43A3, SLC45A3, SLC4A10, SLC4A1AP, SLC4A2, SLC4A3, SLC52A1, SLC5A6, SLC61A1, SLC6A15, SLC6A9, SLC71A1, SLC75A1, SLC7A1, SLC7A14, SLC7A7, SLC9A8, SLC9A9, SLC9B2, SLFN12, SLITRK1, SLITRK3, SLITRK5, SLX4IP, SMAD1, SMAD3, SMAD6, SMAGP, SMARCAL1, SMARCE1, SMC2, SMIM10, SMIM15, SMIM39, SMO, SNAI2, SNAPC1, SNCG, SNRNP40, SNRPC, SNTB1, SNUPN, SNX13, SNX27, SNX9, SOCS2, SOCS6, SORBS3, SP100, SP110, SPAAR, SPAG17, SPAG5, SPART, SPATA17, SPATA18, SPATA20, SPATC1L, SPC24, SPC25, SPCS2, SPDL1, SPEF2, SPG21, SPHK2, SPIN1, SPOCD1, SPOPL, SPRED3, SPRYD4, SPRYD7, SRC, SREK1IP1, SRF, SRI, SSC5D, SSH3, SSR3, SSRP1, ST6GALNAC6, STAC3, STAG1, STAMBPL1, STAP2, STARD10, STARD4, STAT5A, STAT6, STBD1, STEAP3, STING1, STK32B, STK36, STOML2, STRN3, STT3A, STXBP2, STYK1, SUGCT, SULF1, SUPT20H, SUV39H1, SV2A, SYDE1, SYNC, SYNE1, SYNGAP1, SYNJ2, SYPL2, SYT12, SYT15, SYT15B, SYT16, TACO1, TACSTD2, TADA1, TADA3, TAGLN2, TANGO6, TAOK1, TAP1, TARBP2, TBC1D22B, TBKBP1, TBL1XR1, TBL2, TBX15, TCEA3, TCEAL1, TCEAL8, TCERG1, TCF12, TCF4, TCHP, TCOF1, TCP11L2, TCTN2, TDRD3, TEAD3, TENM2, TESMIN, TET1, TET2, TFAP4, TFG, TFPI, TFPT, TGFB1I1, TGFB2, TGFBRAP1, TGIF2, THBS1, THBS4, THOC5, THOC7, THRA, THTPA, THYN1, TIAM2, TICAM2, TIGD1, TIGD5, TIMCC, TIMM13, TIMM21, TIMM44, TLE4, TLE5, TLL1, TLR3, TLR4, TM4SF1, TM4SF19, TM9SF1, TMBIM1, TMBIM4, TMCO4, TMEM101, TMEM102, TMEM117, TMEM126A, TMEM138, TMEM140, TMEM144, TMEM147, TMEM154, TMEM167A, TMEM168, TMEM184A, TMEM204, TMEM209, TMEM216, TMEM218, TMEM222, TMEM223, TMEM237, TMEM248, TMEM254, TMEM267, TMEM268, TMEM39A, TMEM43, TMEM54, TMEM62, TMEM63A, TMEM9, TMEM94, TMPO, TMSB4X, TMUB1, TMUB2, TMX3, TNFAIP2, TNFRSF10A, TNFRSF11B, TNFRSF14, TNFRSF1A, TNFRSF25, TNFSF10, TNFSF12, TNNT1, TNRC18, TNS2, TNS3, TOMM40L, TOR1A, TOX, TPM1, TPM4, TPX2, TRABD2A, TRAF2, TRAF3IP2, TRAF5, TRAM1L1, TRANK1, TRAPPC13, TRERF1, TRIB2, TRIB3, TRIM14, TRIM16, TRIM21, TRIM22, TRIM32, TRIM34, TRIM38, TRIM46, TRIM5, TRIM56, TRIM58, TRIM6, TRIP13, TRIP6, TRMT1, TRNAU1AP, TROAP, TRPC4, TRPC6, TRPV2, TRPV3, TRUB2, TSC22D3, TSEN15, TSHZ1, TSKU, TSLIG3C, TSPAN10, TSPAN17, TSPAN18, TSPAN4, TSPAN8, TSPO, TSR3, TSSC4, TTC27, TTC39B, TTC5, TTC7B, TUBA8, TUBB, TXNDC15, TXNRD2, TYMP, TYRO3, TYW3, U2AF1, UACA, UBA3, UBA7, UBE2C, UBE2E1, UBE2E3, UBE2J1, UBE2L6, UBE2Q1, UBE2Q2, UBE2R2, UBL4A, UBXN11, UBXN8, UCKL1, UFC1, UFSP2, UGCG, UGP2, UNC50, UPRT, UQCC1, URM1, UROD, USF1, USF2, USP18, USP21, USP24, USP30, USP35, UTP25, UVRAG, VAMP8, VANGL1, VARS1, VASP, VCAM1, VCAN, VEGFB, VEGFC, VEPH1, VILL, VIRMA, VIT, VMA22, VPS35L, VPS36, VPS41, VPS45, VPS52, VPS54, VPS72, VSTM5, VWA8, VWF, VXN, WARS1, WASF2, WDFY1, WDFY3, WDR1, WDR12, WDR18, WDR59, WDR75, WDSUB1, WIPF1, WIZ, WNT2, WNT5A, WSB2, XAF1, XBP1, XKR8, XPOT, XRCC4, XRCC5, XTBD1, XYLT2, YAP1, YARS1, YARS2, YIPF2, ZBED1, ZBED11, ZBTB12, ZBTB2, ZBTB24, ZBTB38, ZBTB39, ZBTB4, ZBTB47, ZBTB7B, ZBTB8A, ZC3H7B, ZC3HAV1, ZC3HC1, ZCCHC3, ZCRB1, ZDHHC1, ZEB2, ZFP37, ZFP64, ZFP91, ZFR, ZFYVE9, ZHX2, ZIC1, ZMPSTE24, ZMYM3, ZMYM4, ZMYND11, ZMYND8, ZNF133, ZNF148, ZNF155, ZNF16, ZNF189, ZNF202, ZNF205, ZNF214, ZNF239, ZNF24, ZNF25, ZNF254, ZNF267, ZNF275, ZNF281, ZNF3, ZNF300, ZNF316, ZNF32, ZNF337, ZNF343, ZNF346, ZNF358, ZNF362, ZNF365, ZNF37A, ZNF384, ZNF436, ZNF438, ZNF444, ZNF462, ZNF469, ZNF484, ZNF521, ZNF532, ZNF546, ZNF561, ZNF562, ZNF576, ZNF579, ZNF605, ZNF613, ZNF618, ZNF621, ZNF629, ZNF649, ZNF668, ZNF688, ZNF689, ZNF710, ZNF714, ZNF746, ZNF747, ZNF764, ZNF768, ZNF777, ZNF783, ZNF792, ZNF804A, ZNF827, ZNF839, ZNF853, ZNF93, ZNFX1, ZP3, ZSCAN12, ZSCAN26, ZSCAN30, ZSCAN9, ZXDA, ZYX, ZZZ3
Column: mmc5.xlsx-M_vs_C_139_down-Unnamed_0

Paper: PMC12603759 (part 1 of 3)
